Gene lists read by software from the paper's tables and supplementary files (Rummagene). Names were converted to human gene symbols, whatever the organism studied; row order is not kept.

Genes (108): ACOT13 AGPS AIMP2 ALG2 ALKBH1 AMMECR1 ARPC5 ATIC ATP13A3 ATXN3 BLTP3A C7orf25 CASP8 CD59 CDC123 CEBPD CHPT1 CIRBP CITED4 CLTC CNOT4 CSNK2A1 CSTF1 CXCL2 DCBLD1 DHRS4 DNAJC13 DNMT3A DPF2 DUSP10 ECHDC2 EIF4E2 ELL2 ELP4 EMP1 ERBB4 ERN1 ETNK1 ETS1 EZR FAM53C FDCSP FLNB GABARAPL1 GAPDH GSK3B GTF3C3 GTPBP1 HNMT HSPA2 ICMT IER5 IRF9 IRX3 KDELR3 KLF10 KLHL20 LARS1 LDHA LRPAP1 MAPK14 MAPT MAST4 MLF1 MMP7 N4BP2L1 NEBL NUCKS1 NUDT5 NUP37 PAK2 PDE8A PGK1 PILRB PLAA PLP2 PRSS16 PSMA5 QNG1 RAD23B SCGN SERTAD1 SFPQ SGK3 SH3BGRL SLC25A25 SNRNP25 SNX6 SPATS2L SPIDR SRP54 SSR1 STAM STC2 STK39 SWAP70 THUMPD3 TMC4 TOB2 TPD52 TUBB VTCN1 WEE1 WFDC2 XPR1 YAE1 ZBTB20 ZDHHC2
Column: 6604242x7.xls-LnCAP_CD44_CD24-_vs_total_IGS-Unnamed_1
Caption: Click here for additional data file

Paper: PMC2259168
